Paper: PMC7686365
Source: Rummagene, which extracts columns of genes from supplementary tables. Genes are given as human symbols even where the study used another organism, and not in the table's order.

Column: 41467_2020_19754_MOESM5_ESM.xlsx-Sheet2-Human_homologue
Caption: changes in GFP expression and thus identify gene inactivations that activate the lipl-3 and acs-**2**  Supplementary Data 2
Genes (39): ASCL3 PTCD3 VCP DUSP8 MYBBP1A NOP14 NOP58 NOP56 FGFR4 SF3B3 ABCC4 MRPL12 TFAP4 CDK12 EIF2B5 CEBPZ FARSB OXA1L NIFK NOP2 NARS1 RUVBL1 DARS2 MRPS22 RIOK1 TIMM44 TP53 WDR36 BRIX1 PWP2 POLR3B NDUFS4 NDUFA9 MRPS30 MRPL4 FBLL1 NOC2L MRPS5 RUVBL2
